Paper: PMC7792310
Source: Rummagene, which extracts columns of genes from supplementary tables. Genes are given as human symbols even where the study used another organism, and not in the table's order.

Column: 12864_2020_7280_MOESM4_ESM.xlsx-Table_S8-Table_S8_Potential_target_genes_of_differentially_expressed_miRNAs_miR-9-5p_and_miR-10a-5p
Caption: In total, **4**  Additional file 4: Table S8. Potential target genes of differentially expressed miRNAs. Table S9. GO terms for the target genes of differentially expressed miRNAs. Table S10. Potential target genes of regression predictor miRNAs. Table S11. GO terms for the potential target genes of the regression predictor miRNAs
Genes (436): ADPRS THUMPD1 IQCB1 CDH3 NOB1 LRRTM1 AP5S1 ID4 ARPC5 RABL6 H3C7 ODAD3 GNAT2 PTX3 SYMPK H4C8 PTPRK VAMP5 PRTG DNAJB1 CCDC8 SLC66A3 NR2E1 SYNE2 PLPP1 CCNDBP1 CNTLN COL4A2 DSP TAL1 ZFAND5 PYGL OAF CNOT6 ELAVL1 SYNPO RTKN2 SCAP GORASP2 CENPL TTC7B RAB18 ZNF502 CYP4Z1 JPT2 NOX4 CDX2 C5 ATG3 PPP4R2 CD34 TCL1B HK1 XRN2 MAPK8IP1 ADGRV1 LMNA ZNF407 TTYH1 TRAPPC12 ALDH1A3 MSANTD1 PANK2 BCL2L11 BECN1 POLR2H KPNB1 PRDX2 SF3B4 LRP3 SPTBN1 PHF20 SLC39A14 RNF2 MCPH1 NTMT1 GLB1L3 TESK2 PLA2G4F MRC2 SPMIP4 ARFGEF1 VDAC1 POLR2A TRMT13 NCSTN GFOD1 LSS TC2N TTC7A NT5DC1 ALCAM LEMD3 TMEM179B GALNTL6 ATP1A2 CDC6 BDNF FAM219B TESMIN AGER GIP BOD1L1 PPM1G GTF3C2 ONECUT2 CFAP298 NIPSNAP2 APRT PARL ELF3 GALNT1 VIM NOMO1 RHAG MYLK IL5 PXDN MMP2 API5 ETS1 GALNT4 ATL1 SLC3A2 CSGALNACT1 RIOK2 RIOK3 RNF213 DDX42 FLNB AGBL2 SPI1 SPON2 ZNF592 ATG10 OPTN ENDOD1 PUM2 GRN MCU B3GNT5 PIGB IL23A AUH STK3 CARD19 WNT6 ERMN C2CD2 SPAG9 TSPAN33 LRFN1 HOXA1 CCL19 TNFAIP8 ACAA1 MED12 SLC22A5 PDGFRB CAB39L LRP1 NFKB1 MAGEA2B ANKRD40CL SLC25A30 DKK1 LPXN NDUFB6 STT3A CEP128 MYEF2 RPRD1A GEMIN5 DGAT1 RPL15 ABCG2 CXXC5 ZNF618 BCKDK MBD1 PI4K2A NRP1 NBEA H2AC13 SRSF1 TUBA1A ARHGEF10 KCNJ2 SMCHD1 TAGLN COPA DLG4 NF1 STAU1 CCNG1 USP11 NOP2 TCF15 TRIM14 CA13 PABPC3 MOB3C ESPL1 TGFB3 RHOH ZNF629 CGN OMA1 CDH1 MSL3 SPECC1 TRPM7 MTX3 SNX7 SLC25A13 KCNJ15 LDLRAP1 EPB41L2 RAPGEF2 RAB34 ACADSB ZFAND1 PRRX1 UBE3C CHMP2B SLC22A3 CUEDC1 KLF17 OAZ1 CALML5 MYF6 CHDH ALDH1A2 ALKBH4 SERINC5 CHL1 SYNJ1 H2AC20 LYPD6 KLHL6 MMP9 TIAM1 RELN ARF3 COL12A1 UGDH SFPQ H2AC8 HOXC12 TGFBI TAF15 LHFPL4 KCTD11 TRRAP QPCT BCR DENND11 SERPINB9 RNF146 IL6 SOX7 NUB1 HTR3A CNST MAP3K8 SLC25A5 SUPT6H RPS29 AKR1B10 PWP1 SMARCA1 ASB1 URGCP GPCPD1 NFATC3 EMB RHOV SLC41A3 PANX1 STARD13 ITGB3BP IL12A ZC3H12A LOX PRDM1 DRD2 CHRNA5 NOD2 SHBG SYNE1 CXCR4 MKX KLRC1 CYFIP2 CDK8 MMP13 ATP7A USP9X COL6A2 RALBP1 JHY MMP14 BACE1 HES1 CDK12 ATXN7 GNAL CAMKK2 SEC23IP WNT8A SDC1 POU2F2 E2F7 PPP1R12A TRAK2 ANO6 PRPF8 RBM17 AMPD2 MSR1 KLRK1 ATP5PB GLOD4 RASSF8 CPED1 TBC1D9 RNF123 ZC3H18 ACAA2 FRMD4B FERMT1 CMTM2 FBN2 UHRF1 RAP2A TLNRD1 GP1BA HLA-E XRN1 FAIM CYP8B1 PAX1 C1GALT1 BLTP2 KANK1 MN1 IGSF9B RRP1B GSS SPARC NCOR2 AJUBA HOXD13 PDZK1 C6orf89 ACOT13 PIAS3 AKR1C8 SERPINE1 SFRP1 BIK FAT2 AQP12B USF2 SAPCD2 KLF5 INTS2 LRRC15 CHFR GRK6 GOSR2 MIS12 KIF21A BCL6 RUNDC3B P4HA2 SNX4 MLNR JAK1 WDR70 FZD2 HDAC4 PLEKHB1 ABCC1 ARHGAP19 DYRK1B LCA5 AXL KXD1 MED1 IGSF1 NUDT4 PRKD3 DVL1 ERLIN1 KIF1A ELOVL7 ACAT1 ELOVL2 TFAP2C ARMCX3 CYP39A1 ATP11C ATG5 ZNF223 ZNF318 NOP16 NKX2-2 GPR63 WDR74 PSMB1 CBX7 AP3B1 BTAF1 XPO7 DDX54 PSMD13 AVIL PLCB4 APBB2 C12orf76 COX7B ZNF574 NTRK3 ATP6V1C2 AMPD1 NSUN7 CUL4A MTR SFT2D2 ACAD8 COL4A3 RPS9 TENM3 PCMTD2 ID2
